Paper: PMC9574363
Source: Rummagene, which extracts columns of genes from supplementary tables. Genes are given as human symbols even where the study used another organism, and not in the table's order.

Column: Table_3.doc-0-Gene_Symbol
Caption: Click here for additional data file
Genes (375): A1BG, A1CF, AADAC, ABCA6, ABCB11, ABCB4, ABCC2, ABCC6, ABCG5, ABCG8, ACAA1, ACMSD, ACOT12, ACOX2, ACSL1, ACSM2B, ACSM5, ACY1, ADCY10, ADH1A, ADH1B, ADH1C, ADH4, ADH6, ADI1, AFM, AGMO, AGT, AGXT, AHSG, AKR1C4, AKR1C8, AKR1D1, ALB, ALDH2, ALDH4A1, ALDOB, AMBP, AMDHD1, ANG, ANGPTL3, ANGPTL8, AOX1, APCS, APOA1, APOA2, APOA5, APOB, APOC1, APOC2, APOC3, APOC4, APOE, APOF, APOH, APOL5, APOM, ARG1, ARID3C, ASGR1, ASGR2, ASL, ATF5, BAAT, BDH1, BHMT, BHMT2, BPHL, BTD, C1S, C2, C3, C4A, C4B, C4BPA, C4BPB, C5, C6, C8A, C8B, C8G, C9, CA5A, CCL15, CCL16, CD14, CDO1, CEBPA, CES1, CES2, CFB, CFH, CFHR1, CFHR2, CFHR3, CFHR4, CFHR5, CFI, CHST13, CIDEB, CLDN14, CPB2, CPN2, CPS1, CREB3L3, CTH, CYB5A, CYP27A1, CYP2A6, CYP2B6, CYP2C18, CYP2C8, CYP2C9, CYP2D6, CYP3A43, CYP3A5, CYP3A7, CYP3A7-CYP3A51P, CYP4A11, CYP4A22, CYP4F2, CYP4F3, CYP7A1, CYP8B1, DAO, DCXR, DDT, DECR1, DGAT2, DHODH, DPYS, ECHDC2, ECHDC3, ECHS1, ECI2, EHHADH, ENPP7, EPHX1, ERICH5, ETFA, ETFDH, ETNK2, F10, F11, F12, F13B, F2, F5, F7, F9, FABP1, FAH, FAM47E-STBD1, FBP1, FETUB, FGA, FGB, FGF21, FGG, FGGY, FGL1, FH, FMO3, FMO5, FTCD, FUOM, G6PC1, GALK1, GAMT, GATM, GBP7, GC, GCKR, GGCX, GJB1, GLS2, GLT1D1, GLTPD2, GLYATL1, GLYCTK, GNMT, GOLT1A, GOT1, GPAM, GPLD1, GPT, GRHPR, GSTA1, GSTA2, GYS2, HAAO, HABP2, HAGH, HAL, HAO1, HAO2, HGD, HGFAC, HJV, HMGCL, HMGCS2, HORMAD2, HP, HPD, HPN, HPR, HPX, HRG, HSD11B1, HSD17B13, HSD17B2, HSD17B6, HYAL1, IGFBP1, IGSF23, IL27, INHBC, INHBE, INSIG1, ITIH1, ITIH2, ITIH3, ITIH4, KDM8, KHK, KLB, KLF15, KLKB1, KNG1, LBP, LDHD, LEAP2, LECT2, LEPR, LPA, LRG1, MASP2, MAT1A, MBL2, MLXIPL, MOGAT3, MPST, MST1, MTARC2, MTHFS, MTTP, NADK2, NAGS, NR0B2, NR1H4, NR1I3, NR5A2, OAF, OIT3, ORM1, ORM2, OSGIN1, OTC, OXER1, PAH, PAQR9, PC, PCK1, PCK2, PCYT2, PECR, PFKFB1, PGLYRP2, PHYH, PIPOX, PKLR, PLA2G12B, PLG, PLGLB1, PLGLB2, PLIN5, PNPLA3, PON1, PON3, POR, PPP2R1B, PRAMEF10, PRAP1, PROC, PRODH2, PROX1, PROZ, PXMP2, RARRES2, RBP4, RDH16, REEP6, RGN, RIDA, RNASE4, RTP3, SAA4, SARDH, SCP2, SDS, SEC16B, SELENOP, SEPHS2, SERPINA1, SERPINA10, SERPINA11, SERPINA4, SERPINA6, SERPINA7, SERPINC1, SERPIND1, SERPINF2, SERPING1, SHBG, SLC10A1, SLC13A5, SLC16A13, SLC17A2, SLC22A1, SLC22A10, SLC22A25, SLC22A7, SLC22A9, SLC25A15, SLC25A20, SLC25A47, SLC27A2, SLC27A5, SLC2A2, SLC30A10, SLC38A3, SLC38A4, SLC43A1, SLC51A, SLC66A2, SLCO1B1, SLCO2B1, SMLR1, SPP2, SPRYD4, ST6GAL1, STIMATE, SULT1A2, SULT2A1, TAT, TCP10L, TF, TFR2, THPO, TKFC, TLCD4, TLCD4-RWDD3, TM4SF4, TM4SF5, TM6SF2, TMEM176A, TMEM176B, TMEM82, TMPRSS6, TST, TTC36, TTC38, TTC39C, TTPA, UGP2, UGT1A1, UGT1A4, UGT2B10, UGT2B15, UGT2B4, UPB1, UPP2, UROC1, VTN, XYLB
